Source: Rummagene, which extracts columns of genes from supplementary tables. Genes are given as human symbols even where the study used another organism, and not in the table's order.

Genes (34): BRSK2, CAMK1, CHEK2, CLK2, DAPK1, DYRK2, GCK, MAP2K1, MAP2K2, MAP3K11, MAP3K9, MAP4K3, MAP4K5, MAPK1, MAPK3, MAPK8, MARK3, MKNK2, PAK6, PDK1, PIM1, PIM3, PKD1, PLK1, PTK6, RPS6KB1, SGK1, SIK2, STK26, STK3, TEK, TESK1, ULK1, YES1
Column: BMRI2015-734127.nxml--Kinase
Caption: quinalizarin appears to be even better than that inferred from the previous panel (see **Table 1**)  Selectivity profiles of quinalizarin on a 140-kinase panel. Residual CK2 activity (determined at 1 μM quinalizarin concentration) is expressed as a percentage of the control activity without inhibitor. Conditions are described or referenced in the experimental section. Activities <50% of control are bold typedTAK1CDK9-Cyclin T1RSK1MPSK1RSK2DDR2EPH-A2MNK1PKCγCHK1OSR1JNK2STK33NEK6IKKbEIF2AK3p38g MAPKMKK6ZAP70p38b MAPKCSKTTBK1Aurora ATAO1MEKK1MELKSRPK1EPH-B3PRK2PIM2IRRASK1p38d MAPKPKACDK2-Cyclin ALckHIPK1BTKEPH-A4TLK1MST3IRTGFBR1TSSK1EPH-B4

Genes (35): BRSK1, DYRK1A, DYRK3, ERBB4, HIPK2, HIPK3, IRAK1, IRAK4, JAK2, MAPK10, MAPK15, MAPK7, MAPKAPK2, MAPKAPK3, MAPKAPK5, MARK1, MARK2, MARK4, MINK1, NUAK1, PAK2, PAK4, PAK5, PDGFRA, PHKA2, RIPK2, RPS6KA5, SIK3, STK11, SYK, TBK1, TTBK2, TTK, ULK2, WNK1
Column: BMRI2015-734127.nxml--Kinase_1

Genes (29): BTK, CHEK1, CSK, DDR2, EIF2AK3, HIPK1, INSR, INSRR, MAP2K6, MAP3K1, MAP3K5, MAPK9, MELK, MKNK1, NEK6, OSR1, PIM2, PKN2, PRRT2, RPS6KA1, RPS6KA3, SRPK1, STK24, STK33, TGFBR1, TLK1, TSSK1B, TTBK1, ZAP70
Column: BMRI2015-734127.nxml--Kinase_2

Paper: PMC4628998
